Source: Rummagene, which extracts columns of genes from supplementary tables. Genes are given as human symbols even where the study used another organism, and not in the table's order.

Genes (10): F10 F11 F2 F9 ATP5PF F5 F8 F12 F7 F3
Column: toxins-13-00335.nxml--Generation
Caption: with increasing doses of Cry1Ab from 1.08 to 6.16 ng/cm2 for the 14th generation (**Table 5**)  Selection of resistance levels of Conogethes punctiferalis laboratory strain to Bt Cry1Ab protein at different generationCry1AbSF1F2F3F4F5F6F7F8F9F10F11F12F13F14

Paper: PMC8148182
